Paper: PMC9977938
Source: Rummagene, which extracts columns of genes from supplementary tables. Genes are given as human symbols even where the study used another organism, and not in the table's order.

Column: 41598_2023_29074_MOESM1_ESM.docx-0-Fatty_streak
Caption: We identified genes predicted to be targeted by the differentially expressed miRNAs. Supplemental Table **1**  Supplementary Information
Genes (32): ITCH, E2F2, MIF, AKTIP, ABCB1, DNMT3B, ENPP6, MMP3, JARID2, TP53, ZBTB7A, NR1I2, CXCL8, BCL2, FBXO33, ARID4B, TWIST1, GATA1, DUSP1, BCL2L11, MEF2D, IL6, PURA, TGFBR2, RBL2, EGR2, HIPK3, JAK1, E2F3, VEGFA, TLR3, DNMT1

Column: 41598_2023_29074_MOESM1_ESM.docx-0-Fibrious_plaque
Caption: We identified genes predicted to be targeted by the differentially expressed miRNAs. Supplemental Table **1**  Supplementary Information
Genes (20): AKTIP, TUSC2, S100A12, RAD54L, LTB, DTD1, HIPK3, TMSB15A, POLE2, COL13A1, AGO2, TP53, ABCB1, CCNA2, CDKN3, MIF, MTDH, AGO3, FBXO33, ENPP6
